Paper: PMC6570500
Source: Rummagene, which extracts columns of genes from supplementary tables. Genes are given as human symbols even where the study used another organism, and not in the table's order.

Column: nihms-1530548.nxml--Antigen_recognized
Caption: endoderm, mesoderm, and ectoderm markers, as well as corresponding isotype controls, are listed in **Table 2**  Antibodies used in the studyPOU5F1TRA-1–60SSEA-1SOX17FOXA2NCAM1NESTUBB3OTX2PAX6Isotype control
Genes (9): OTX2 FUT4 NCAM1 TUBB3 PAX6 POU5F1 SOX17 NES FOXA2
